Gene lists read by software from the paper's tables and supplementary files (Rummagene). Names were converted to human gene symbols, whatever the organism studied; row order is not kept.

Genes (21): DNAJC6 HSPB8 HSPA5 DNAJB6 DNAJA3 HSPB6 HSPD1 HSPH1 DNAJC5 HSPA9 DNAJA2 DNAJB2 HSPA8 HSPE1 CRYAB HSPB2 GAK DNAJB1 HSP90AA1 HSPB1 DNAJC13
Column: v1.xml-Table_1-Name

Paper: PMC2939168
